Source: Rummagene, which extracts columns of genes from supplementary tables. Genes are given as human symbols even where the study used another organism, and not in the table's order.

Genes (13): PDX1, APPL1, BLK, HNF4A, PAX4, INS, NEUROD1, HNF1A, HNF1B, GCK, CEL, KLF11, KCNJ11
Column: fendo-12-648284.nxml--MODY_form
Caption: genes leading to the development of PNDM if affected by mutations is presented in **Table 2**  Overview of mutations in genes that can lead to PNDMMODY12NoMODY2PotentiallyMODY10MODY13MODY6MODY4

Genes (5): PDX1, INS, KCNJ11, GCK, NEUROD1
Column: fendo-12-648284.nxml--Affected_gene_also_described_for_MODY
Caption: genes leading to the development of PNDM if affected by mutations is presented in **Table 2**  Overview of mutations in genes that can lead to PNDMMODY12NoMODY2PotentiallyMODY10MODY13MODY6MODY4

Paper: PMC8166226
